Paper: PMC4365555
Gene lists read by software from the paper's tables and supplementary files (Rummagene). Names were converted to human gene symbols, whatever the organism studied; row order is not kept.

Column: 12867_2015_33_MOESM1_ESM.xlsx-Primers_and_probe-List_of_assays_used_for_pre-amplification_and_their_properties
Genes (22): ATP2B4, CD83, CXCR1, EIF3M, FOSB, GAPDH, GNG2, GUSB, HIGD1A, HYCC2, IFNG, LMNA, OAZ1, PHF1, PPIB, RAD1, RLIM, RND1, STEAP4, STK10, TMEM41B, USP32
